Source: Rummagene, which extracts columns of genes from supplementary tables. Genes are given as human symbols even where the study used another organism, and not in the table's order.

Genes (10): CD2 CD247 CD3G IKZF1 LCK P2RY10 SLA2 SLAMF6 TIGIT TRAT1
Column: CMMI2022-6409376.nxml--Correlated_gene
Caption: TRAT1, CD3G, SLA2, and so on were closely associated with CD96 alterations in SKCM (**Table 1**)  Genes are correlated with CD96 in skin cutaneous melanomaP2RY10LCKSLAMF6IKZF1CD2CD247TIGITTRAT1CD3GSLA2

Paper: PMC9377941
